Paper: PMC11663023
Source: Rummagene, which extracts columns of genes from supplementary tables. Genes are given as human symbols even where the study used another organism, and not in the table's order.

Column: bbae664.nxml-Table_1-Gene
Genes (5): AR, BRAF, CHEK2, PTEN, TP53
